Paper: PMC11007802
Source: Rummagene, which extracts columns of genes from supplementary tables. Genes are given as human symbols even where the study used another organism, and not in the table's order.

Column: JEV2-13-e12432-s002.pdf-110-ITGA1
Genes (13): CDH13, CLDN4, DSC1, FOLH1, ITGA2, ITGAL, ITGB4, MCAM, MUC1, NECTIN1, SIGLEC11, SIGLEC9, ULBP1

Column: JEV2-13-e12432-s002.pdf-110-CD26
Genes (14): CD22, CD81, CDH6, CEACAM6, CLDN17, CLDN3, CLDN6, DSG1, EFNB2, FOLH1, LGALS9, NECTIN4, PCDH8, ULBP3

Column: JEV2-13-e12432-s002.pdf-112-CPM
Genes (5): CD9, CEACAM8, CLEC2A, L1CAM, MUC16

Column: JEV2-13-e12432-s001.xlsx-Supplementary_Table_S1-Supplementary_Table_S1_List_of_191_membrane_proteins_probed_by_the_PBA_assay
Genes (188): ABCG2, ADAM10, ADGRG1, ALCAM, ALDH1A1, AMIGO1, AMIGO2, ANXA1, AXL, BCAM, BOC, CADM3, CADM4, CAV1, CCR6, CD151, CD22, CD24, CD27, CD274, CD33, CD36, CD44, CD63, CD81, CD9, CDCP1, CDH1, CDH11, CDH12, CDH13, CDH15, CDH17, CDH2, CDH3, CDH4, CDH5, CDH6, CDHR5, CDON, CEACAM1, CEACAM3, CEACAM4, CEACAM5, CEACAM6, CEACAM7, CEACAM8, CLDN1, CLDN10, CLDN11, CLDN12, CLDN17, CLDN19, CLDN3, CLDN4, CLDN6, CLDN8, CLEC1B, CLEC2A, CLMP, CLSTN1, CPM, CSPG4, CTLA4, CXADR, CXCR4, DPP4, DSC1, DSC2, DSC3, DSCAM, DSCAML1, DSG1, DSG2, DSG3, DSG4, EFNB2, EGFR, EMCN, EPCAM, EPHA2, ERBB2, ESAM, F11R, FN1, FOLH1, GPA33, GPC1, GSN, HAVCR2, HEPACAM, HLA-A, HLA-DRA, ICAM1, ICAM2, ICAM3, ICAM4, IL1RAPL1, IL6, ILK, ITGA1, ITGA11, ITGA2, ITGA2B, ITGA3, ITGA4, ITGA5, ITGA6, ITGA8, ITGA9, ITGAL, ITGAM, ITGAV, ITGAX, ITGB1, ITGB2, ITGB3, ITGB4, ITGB5, ITGB6, ITGB7, ITGB8, JAM2, JAM3, JAML, KIT, L1CAM, LAMP1, LAMP2, LGALS9, LYN, MADCAM1, MCAM, MICA, MICB, MMP9, MUC1, MUC16, MUC19, MUC4, NCAM1, NECTIN1, NECTIN2, NECTIN3, NECTIN4, NES, NGFR, NLGN1, NT5E, PCDH1, PCDH15, PCDH17, PCDH19, PCDH8, PCDHA1, PCDHGC3, PDCD1, PDPN, PECAM1, PLAU, PLAUR, PLXNB1, PROM1, PTPRJ, RETN, SELE, SELL, SIGLEC1, SIGLEC10, SIGLEC11, SIGLEC14, SIGLEC5, SIGLEC6, SIGLEC7, SIGLEC8, SIGLEC9, TACSTD2, TENM1, TENM2, TENM4, THY1, TICAM2, TIMP2, TMEM204, TPBG, ULBP1, ULBP3, VCAM1

Column: JEV2-13-e12432-s001.xlsx-Supplementary_Table_S1-Unnamed_1
Genes (191): ABCG2, ADAM10, ADGRG1, ALCAM, ALDH1A1, AMIGO1, AMIGO2, ANXA1, AXL, BCAM, BOC, CADM3, CADM4, CAV1, CCR6, CD151, CD22, CD24, CD27, CD274, CD33, CD36, CD44, CD63, CD81, CD9, CDCP1, CDH1, CDH11, CDH12, CDH13, CDH15, CDH17, CDH2, CDH3, CDH4, CDH5, CDH6, CDHR5, CDON, CEACAM1, CEACAM3, CEACAM4, CEACAM5, CEACAM6, CEACAM7, CEACAM8, CLDN1, CLDN10, CLDN11, CLDN12, CLDN17, CLDN19, CLDN3, CLDN4, CLDN6, CLDN8, CLEC1B, CLEC2A, CLMP, CLSTN1, CPM, CSPG4, CTLA4, CXADR, CXCR4, DPP4, DSC1, DSC2, DSC3, DSCAM, DSCAML1, DSG1, DSG2, DSG3, DSG4, EFNB2, EGFR, EMCN, EPCAM, EPHA2, ERBB2, ESAM, F11R, F2RL1, FN1, FOLH1, GPA33, GPC1, GSN, HAVCR2, HEPACAM, HLA-A, HLA-DRA, ICAM1, ICAM2, ICAM3, ICAM4, IL1RAPL1, IL6, ILK, ITGA1, ITGA11, ITGA2, ITGA2B, ITGA3, ITGA4, ITGA5, ITGA6, ITGA8, ITGA9, ITGAL, ITGAM, ITGAV, ITGAX, ITGB1, ITGB2, ITGB3, ITGB4, ITGB5, ITGB6, ITGB7, ITGB8, JAM2, JAM3, JAML, KIT, L1CAM, LAMP1, LAMP2, LGALS9, LYN, MADCAM1, MCAM, MICA, MICB, MMP9, MS4A1, MUC1, MUC16, MUC19, MUC4, NCAM1, NECTIN1, NECTIN2, NECTIN3, NECTIN4, NES, NGFR, NLGN1, NT5E, PCDH1, PCDH15, PCDH17, PCDH19, PCDH8, PCDHA1, PCDHGC3, PDCD1, PDPN, PECAM1, PLAU, PLAUR, PLXNB1, PROM1, PTPRJ, RETN, SELE, SELL, SIGLEC1, SIGLEC10, SIGLEC11, SIGLEC14, SIGLEC5, SIGLEC6, SIGLEC7, SIGLEC8, SIGLEC9, TACSTD2, TENM1, TENM2, TENM4, THY1, TICAM2, TIMP2, TMEM204, TPBG, ULBP1, ULBP2, ULBP3, VCAM1

Column: JEV2-13-e12432-s001.xlsx-Supplementary_Table_S2-Unnamed_1
Genes (153): ABCG2, ADAM10, ADGRG1, AMIGO1, AMIGO2, AXL, BCAM, BOC, CADM3, CADM4, CCR6, CD151, CD22, CD24, CD274, CD33, CD36, CD44, CD63, CD81, CD9, CDCP1, CDH1, CDH12, CDH15, CDH17, CDH2, CDH4, CDH6, CDHR5, CEACAM1, CEACAM3, CEACAM4, CEACAM5, CEACAM6, CEACAM7, CEACAM8, CLDN1, CLDN10, CLDN11, CLDN12, CLDN19, CLDN3, CLDN4, CLDN6, CLDN8, CLEC1B, CLEC2A, CLMP, CLSTN1, CPM, CTLA4, CXADR, CXCR4, DPP4, DSC1, DSC2, DSC3, DSG1, DSG2, DSG3, DSG4, EFNB2, EMCN, EPCAM, EPHA2, ERBB2, ESAM, F11R, FOLH1, GPA33, GPC1, GSN, HAVCR2, HEPACAM, HLA-A, HLA-DRA, ICAM1, ICAM2, ICAM3, ICAM4, IL6, ITGA1, ITGA2, ITGA3, ITGA4, ITGA6, ITGA8, ITGA9, ITGAL, ITGAM, ITGAV, ITGAX, ITGB1, ITGB2, ITGB4, ITGB5, ITGB6, ITGB7, ITGB8, JAM2, JAML, KIT, L1CAM, LAMP2, LGALS9, LYN, MADCAM1, MCAM, MICA, MICB, MUC19, MUC4, NCAM1, NECTIN1, NECTIN2, NECTIN3, NECTIN4, NES, NGFR, NT5E, PCDH1, PCDH15, PCDH8, PCDHA1, PCDHGC3, PDCD1, PDPN, PECAM1, PLAU, PLAUR, PLXNB1, PROM1, PTPRJ, RETN, SELE, SELL, SIGLEC1, SIGLEC10, SIGLEC11, SIGLEC14, SIGLEC6, SIGLEC8, SIGLEC9, TACSTD2, TENM1, TENM4, TICAM2, TIMP2, TMEM204, TPBG, ULBP3, VCAM1

Column: JEV2-13-e12432-s001.xlsx-Supplementary_Table_S3-Unnamed_1
Genes (23): ABCG2, ADGRG1, CDH11, CDH17, CDH2, CEACAM6, CEACAM8, CLDN12, CLDN19, CLDN6, CPM, HLA-DRA, ICAM3, ITGA2, ITGA6, MADCAM1, MICA, NCAM1, NECTIN1, PCDH1, PCDH19, PECAM1, PLAU

Column: JEV2-13-e12432-s001.xlsx-Supplementary_Table_S4-Unnamed_2
Genes (85): ABCG2, ADGRG1, AMIGO1, AMIGO2, ANXA1, BOC, CADM4, CCR6, CD22, CD33, CD36, CD44, CD81, CD9, CDH1, CDH11, CDH12, CDH15, CDH17, CDH5, CDH6, CDON, CEACAM6, CEACAM7, CEACAM8, CLDN12, CLDN19, CLDN6, CLDN8, CLEC1B, CLSTN1, CPM, CTLA4, DPP4, DSC1, DSC2, DSC3, DSG4, EPCAM, FOLH1, GPA33, GPC1, GSN, HAVCR2, ICAM3, ICAM4, ITGA1, ITGA2, ITGA3, ITGA6, ITGAL, ITGAV, ITGAX, ITGB1, ITGB2, ITGB3, JAM3, JAML, L1CAM, LAMP1, LGALS9, MADCAM1, MICA, MICB, MUC1, MUC16, MUC19, NCAM1, NECTIN1, NECTIN3, NECTIN4, NES, NGFR, PCDH1, PCDH8, PCDHGC3, PECAM1, PROM1, PTPRJ, SIGLEC1, SIGLEC10, SIGLEC6, TACSTD2, TENM1, TICAM2
